Source: Rummagene, which extracts columns of genes from supplementary tables. Genes are given as human symbols even where the study used another organism, and not in the table's order.

Genes (42): ABCA4 ABHD12 ADAM9 ADGRA3 ADGRV1 ADIPOR1 AHR AIPL1 ARL6 ATF6 BBS1 BBS2 BEST1 C1QTNF5 CA4 CABP4 CACNA1F CACNA2D4 CDH23 CDH3 CDHR1 CEP290 CERKL CFAP410 CFAP418 CFH CIB2 CLRN1 CNGA1 CNGA3 CNGB1 CNGB3 CNNM4 CRB1 CRX CYP4V2 DHDDS DTHD1 EFEMP1 ELOVL4 EMC1 EYS
Column: MGG3-12-e70046.nxml-TABLE_2-Gene

Genes (42): FAM161A FSCN2 GNAT2 GUCA1A GUCA1B GUCY2D HARS1 HGSNAT HK1 HMCN1 IDH3B IFT140 IFT172 IMPDH1 IMPG2 IQCB1 KCNJ13 KCNV2 KIAA1549 KLHL7 LCA5 LRAT MAK MERTK MFSD8 MVK MYO7A NEUROD1 NMNAT1 NR2E3 NRL OFD1 OTX2 PCARE PCDH15 PDE6A PDE6B PDE6C PDE6G PDE6H PITPNM3 POMGNT1
Column: MGG3-12-e70046.nxml-TABLE_2-Gene_1

Genes (40): PRCD PRDM13 PROM1 PRPF3 PRPF31 PRPF6 PRPF8 PRPH2 RAX2 RB1 RBP3 RD3 RDH12 RDH5 RGR RHO RIMS1 RLBP1 ROM1 RP1 RP2 RPE65 RPGRIP1 RS1 SAG SEMA4A SNRNP200 SPATA7 TIMP3 TOPORS TRNT1 TTC8 TULP1 UNC119 USH1C USH1G USH2A WHRN ZNF408 ZNF513
Column: MGG3-12-e70046.nxml-TABLE_2-Gene_2

Genes (124): ABCA4 ABHD12 ADAM9 ADGRA3 ADGRV1 ADIPOR1 AHR AIPL1 ARL6 ATF6 BBS1 BBS2 BEST1 C1QTNF5 CA4 CABP4 CACNA1F CACNA2D4 CDH23 CDH3 CDHR1 CEP290 CERKL CFAP410 CFAP418 CFH CIB2 CLRN1 CNGA1 CNGA3 CNGB1 CNGB3 CNNM4 CRB1 CRX CYP4V2 DHDDS DTHD1 EFEMP1 ELOVL4 EMC1 EYS FAM161A FSCN2 GNAT2 GUCA1A GUCA1B GUCY2D HARS1 HGSNAT HK1 HMCN1 IDH3B IFT140 IFT172 IMPDH1 IMPG2 IQCB1 KCNJ13 KCNV2 KIAA1549 KLHL7 LCA5 LRAT MAK MERTK MFSD8 MVK MYO7A NEUROD1 NMNAT1 NR2E3 NRL OFD1 OTX2 PCARE PCDH15 PDE6A PDE6B PDE6C PDE6G PDE6H PITPNM3 POMGNT1 PRCD PRDM13 PROM1 PRPF3 PRPF31 PRPF6 PRPF8 PRPH2 RAX2 RB1 RBP3 RD3 RDH12 RDH5 RGR RHO RIMS1 RLBP1 ROM1 RP1 RP2 RPE65 RPGRIP1 RS1 SAG SEMA4A SNRNP200 SPATA7 TIMP3 TOPORS TRNT1 TTC8 TULP1 UNC119 USH1C USH1G USH2A WHRN ZNF408 ZNF513
Column: MGG3-12-e70046-s001.xlsx-Supplementary_Table_1-Supplementary_Table_1_List_of_associated_disorders_of_the_genes_included_in_the_panel

Genes (54): ABCA4 ABHD12 ADGRA3 ADGRV1 AHR AIPL1 ATF6 BBS2 CA4 CACNA1F CDH23 CEP290 CERKL CFH CNGB1 CNNM4 DTHD1 ELOVL4 EYS FAM161A HGSNAT HK1 HMCN1 IMPDH1 IMPG2 IQCB1 MAK MVK MYO7A OFD1 PCARE PCDH15 PDE6A POMGNT1 PROM1 PRPF3 PRPF6 PRPH2 RBP3 RHO RIMS1 RP1 RPE65 SEMA4A SNRNP200 SPATA7 TOPORS TRNT1 TTC8 TULP1 USH1C USH2A WHRN ZNF513
Column: MGG3-12-e70046-s001.xlsx-Supplementary_Table_2-Unnamed_4

Genes (28): ABCA4 ADGRV1 AIPL1 CEP290 CERKL CNGA3 CRB1 CRX EYS GUCY2D IMPDH1 KLHL7 MYO7A NR2E3 PCARE PDE6A PDE6B PDE6C PRCD PRPF31 PRPH2 RDH12 RHO RP2 RPGRIP1 RS1 SPATA7 USH2A
Column: MGG3-12-e70046-s001.xlsx-Supplementary_Table_3-Supplementary_Table_3_PCR_primer_sequences_for_molecularly_resolving_variants

Genes (26): ABHD12 ADGRA3 ADGRV1 BBS1 CABP4 CACNA1F CACNA2D4 CFAP410 CIB2 CNNM4 EYS FSCN2 GUCY2D HGSNAT HK1 IMPDH1 KIAA1549 MERTK MFSD8 MYO7A PITPNM3 PRPH2 SEMA4A USH1C WHRN ZNF513
Column: MGG3-12-e70046-s001.xlsx-Supplementary_Table_4-Unnamed_1

Genes (29): ABCA4 ADGRV1 AIPL1 BEST1 CEP290 CERKL CNGA3 CRB1 CRX EYS GUCY2D IMPDH1 KLHL7 MYO7A NR2E3 PCARE PDE6A PDE6B PDE6C PRCD PRPF31 PRPH2 RDH12 RHO RP2 RPGRIP1 RS1 SPATA7 USH2A
Column: MGG3-12-e70046-s001.xlsx-Supplementary_Table_5A-Unnamed_5; MGG3-12-e70046-s001.xlsx-Supplementary_Table_5B-Unnamed_1

Genes (12): ABCA4 ADGRV1 BEST1 CEP290 CRB1 GUCY2D IMPDH1 MYO7A PCARE RHO RS1 USH2A
Column: MGG3-12-e70046-s001.xlsx-Supplementary_Table_6-Unnamed_1

Paper: PMC11647334
